Gene lists read by software from the paper's tables and supplementary files (Rummagene). Names were converted to human gene symbols, whatever the organism studied; row order is not kept.

Genes (27): TLR5 IL1RN TLR2 MAP3K14 NLRP3 TNFRSF10A SUMO4 IFNG PTPN22 IL6R PPARG TLR4 NFKB1 IL6 CD14 TGFB1 IL17A NFKBIA TNFRSF1A IL4R LY96 TNF TNFAIP3 TLR9 IL23R IL10 IL1B
Column: pone.0100361.s006.docx-0-GENE; pone.0100361.s006.docx-0-GENE_1; pone.0100361.s006.docx-1-GENE; pone.0100361.s002.docx-0-Supplementary_Table_1_Chosen_polymorphisms_and_corresponding_gene_Associated_effect_of_polymorphism; pone.0100361.s002.docx-0-GENE
Caption: Subgroup analyses stratifying for smoking status and type of anti-TNF drug was performed (Table S4+**S5**)  Anti-tumour necrosis factor (TNF) subgroup odds ratio for EULAR good/moderate response. (a. All RA patients, b. Seropositive RA patients).(DOCX)  Click here for additional data file

Paper: PMC4072633
